Paper: PMC7504348
Source: Rummagene, which extracts columns of genes from supplementary tables. Genes are given as human symbols even where the study used another organism, and not in the table's order.

Column: molecules-25-03916.nxml--Unnamed_0
Caption: The results of molecular docking study are expressed in **Table 2**  Results of molecular docking study of the synthesized N-substituted-4-phenothiazine-chalcones on AChE (1DX6) and BACE-1 (5HU1)Obs. *AC1AC2AC3AC4AC5AC6AC7AC8AC9AC10AC11AC12AC13GalantamineVerubecestatQuercetin
Genes (8): ADCY1, ADCY2, ADCY3, ADCY5, ADCY6, ADCY7, ADCY8, ADCY9

Column: molecules-25-03916.nxml--Comp
Genes (9): ADCY1, ADCY2, ADCY3, ADCY4, ADCY5, ADCY6, ADCY7, ADCY8, ADCY9
